Paper: PMC6430800
Gene lists read by software from the paper's tables and supplementary files (Rummagene). Names were converted to human gene symbols, whatever the organism studied; row order is not kept.

Column: 41419_2019_1520_MOESM1_ESM.docx-1-Genes_Human
Caption: purchased from US Biomax (Rockville, MD, USA). Antibody sources are listed in Supplementary Table **S1**  Supplementary Tables
Genes (6): MAP1LC3A GABARAP GABARAPL1 VHL MAP1LC3B MAP1LC3C
